Paper: PMC12137314
Source: Rummagene, which extracts columns of genes from supplementary tables. Genes are given as human symbols even where the study used another organism, and not in the table's order.

Column: Table1.xlsx-Table3-Table_S3_273_metabolic_genes_with_significant_differential_expression_between_tumor_and_normal_samples
Genes (293): ARSF DHRS7C PLA2G2A GCK TRPA1 FBP2 ATP10B SLC6A2 KCNG3 DHRS2 CYP2J2 SLC2A4 SLC6A4 CYP2E1 SRD5A2 LYZ AQP9 ATP12A SLN RHCG SLC16A7 RDH8 SCN9A MGLL HS3ST1 KCNJ8 HK3 RHAG CHRNA9 MOGAT1 SLC1A6 SLC2A6 SCNN1B ODC1 OTC ATP1A2 ALDH3A1 CACNG2 LIPM TF CYP2F1 HPGD LIPG HKDC1 ATP8A2 PDXP RYR3 SLC22A11 SLCO1B1 AMDHD1 CA9 SULT1E1 GABRP SLC5A8 KCNH3 CNGB1 ST8SIA2 UCP1 ADH4 LPO IYD B3GNT7 AQP7 DPYSL4 PLA2G2D AQP2 CHAT TRPC4 PAH LRAT CBS HTR3B CHST9 CACNG6 DHRS9 COX6A2 CACNG5 CHST2 TTYH1 UCP3 GPT PFKFB1 NOX4 SV2A KCNF1 SLC6A5 TDO2 KCNB1 KCNMB3 SCN2B ADH1B FTCD BCHE SLC24A2 SLC30A3 SLC8A2 SLC22A1 ENPP7 ATP6V0A4 PON3 COX7A1 UROC1 TCN1 MPO B3GALT1 GRIA3 ACADL PLA2G4D SLC5A12 CACNG7 SLC13A5 CYP4B1 CLCN1 CA10 ASPA KCNH8 GABRG2 GAD1 KCNA7 ALOX15 ATP13A5 BEST2 RDH16 B3GNT6 ST6GALNAC5 UGT2A1 SLCO1A2 PCYT1B ACSM5 NUDT11 ABCA4 FMO2 B4GALNT1 GALNT9 ITPKA RHBG CYP4F2 AQP4 PNPLA3 FUT3 GABRD SLC27A6 SLC10A5 CYP4F12 CACNG4 CHST7 SLC5A11 AKR1C1 FOLR1 CYP26A1 CLIC3 PLCXD3 AMPD1 CFTR CNGA3 SLCO1B3 KCNK9 SLC46A2 ADCY10 P2RX2 GABRA5 SLC2A14 SLC7A4 ST3GAL3 DUOX1 CHI3L1 SCN7A PKLR GCNT3 ATP2B2 PDE6A LGSN CLCA4 TREH CYP11A1 ARSI KLB GADL1 SLC7A14 KCNJ3 GRIN3B NEU2 SLC13A2 SLC4A1 SDS ENO2 ST6GALNAC1 ATP13A4 FADS1 SLC7A11 KCNJ6 KCNH1 SLCO6A1 NT5C1A PIPOX GUCY2C GALNT8 SLC6A1 GDPD2 RPE65 PGM5 GALNT12 SULF1 CLIC5 CHRNA6 ACER1 SLC11A1 CRYM ABCA8 CHST4 AADACL3 CHST11 DPEP1 DGKI CACNA1B HCN1 KCNJ4 AOX1 SLC29A4 AKR1C3 SLC35F4 SULT4A1 ENO3 GRIN2D SLC4A8 GPD1L UGT3A2 NT5DC4 ATP2A1 AQP3 ENPP4 KCNJ10 B4GALNT4 SLC36A2 GYS2 GDPD3 HAS1 SLC6A13 ALOXE3 EXTL1 PLA2G7 ELOVL3 PNPLA1 ALDH1L1 SLC16A6 MIOX CACNA1S DGKG KCNA1 TRPV3 SLC44A4 TTYH3 HSD17B6 PYGM SLC9A4 CHIT1 ELOVL2 CNGB3 BEST3 SCN4A SLC12A5 AQP5 HTR3E FADS3 FUT6 PLCD4 ABCG8 BHMT KCNE4 PLA2G2F GSTA2 SLC25A4 LCT HMGCS2 OXCT2 CA3 FADS2 ATP6V0D2 PNPLA5 SULT1C2 SCN2A A4GNT CKMT2 CKM SLC6A7 HAGHL OGDHL TRPM2 SLC38A3 HSD17B13 FOLR3 GPD1 B3GNT4
